Source: Rummagene, which extracts columns of genes from supplementary tables. Genes are given as human symbols even where the study used another organism, and not in the table's order.

Genes (7): ASXL1, CEBPA, DNMT3A, NPM1, RUNX1, TET2, TP53
Column: v1.xml-TABLE_1-Biomarker

Paper: PMC13659400
